Paper: PMC3150203
Source: Rummagene, which extracts columns of genes from supplementary tables. Genes are given as human symbols even where the study used another organism, and not in the table's order.

Column: NP2011-527605.nxml--GABA-related_mutations
Caption: KCC2b-knockout mice demonstrate hyperexcitability at PN10 to PN16 (equivalent to human infantile age) [94] (**Table 2**)  Phenotype of CCC mutationsKCC1KCC2KCC3KCC4NKCC1NKCC2
Genes (7): GABRA6 GABRA1 GABRE GABRB3 GABRD GABRG2 GABRP

Column: NP2011-527605.nxml--CCC
Caption: KCC2b-knockout mice demonstrate hyperexcitability at PN10 to PN16 (equivalent to human infantile age) [94] (**Table 2**)  Phenotype of CCC mutationsKCC1KCC2KCC3KCC4NKCC1NKCC2
Genes (6): SLC12A6 SLC12A5 SLC12A4 SLC12A2 SLC12A1 SLC12A7
